Gene lists read by software from the paper's tables and supplementary files (Rummagene). Names were converted to human gene symbols, whatever the organism studied; row order is not kept.

Genes (129): UHRF1, USP24, USP3, PSMC5, TRIM9, ITCH, TRIM32, PSMB2, UBR1, PSMF1, TRAF7, PSMD11, USP47, PSME4, UBR4, PSMC6, UBE2N, PSMD2, HERC2, RNF20, PSMG3, TRIM33, USP28, UCHL1, CBX4, PSMA2, SHPRH, RNF40, PSMC2, ADRM1, PSMD1, UBE3A, USP19, BAP1, PSMD8, UBA6, TRIM47, PSMC1, USP34, USP36, UCHL5, UBE2S, PSMA5, TRIM25, PSMC3, MINDY3, PSMA7, MYCBP2, UBE2Z, MID1, OTUD6B, USP10, RNF25, USP11, PSMD9, HECTD3, PPIL2, PSMC4, PSMB5, TRIM4, MARCHF5, PSMD12, RAD18, COP1, ZFP91, PSMD10, USP7, PSMA4, PSMD14, PSMA1, TRIM11, LTN1, RNF169, USP15, ZNF598, UBE2T, USP48, HUWE1, HECTD1, MAEA, STUB1, RNF2, PSMD3, UBE2V2, PSMG2, RMND5A, UBR5, UCHL3, PSMD4, PSMB3, UBE2G1, PSMD6, UBE2Q1, RNF170, PSMB1, UBE4A, ARIH2, USP22, RBX1, PSMB6, PSMB4, PSME3, USP14, UBE2K, PSMD7, BRCC3, UHRF2, CBLL1, RNF138, UBE2L3, RNF126, ARIH1, CBL, TRIP12, UBE2V1, USP8, RNF213, PSMA6, USP5, ECPAS, UBE2O, USP46, PSMD13, UBA1, PSMA3, RBBP6, UBE3C, PSME1, RING1
Column: mmc2.xlsx-Sheet1-Unnamed_2
Caption: supported the above speculation, as multiple proteasome components and protein ubiquitination-related enzymes were identified (**Table S1**)  Table S1. Identified ubiquitination-related enzymes and proteasome components by 4D label-free quantitative proteomic analysis with the nucleolus fractions, related to Figures 4 and 5

Paper: PMC7995529
